Paper: PMC5389578
Gene lists read by software from the paper's tables and supplementary files (Rummagene). Names were converted to human gene symbols, whatever the organism studied; row order is not kept.

Column: gkw1237.nxml--Gene
Caption: The set of calls generated by HMZDelFinder was compared with the output from CoNIFER (**1**)  Algorithm performance of WES-CNV tools compared to HMZDelFinder for validated pathogenic callsBBS9DOCK8*WWOXSNX14AP4E1**DMDRIPPLY1CNTNAP2GRID2
Genes (7): BBS9 CNTNAP2 DMD GRID2 RIPPLY1 SNX14 WWOX
